Source: Rummagene, which extracts columns of genes from supplementary tables. Genes are given as human symbols even where the study used another organism, and not in the table's order.

Genes (6): CD19, CD22, CD34, CD38, MME, PTPRC
Column: DataSheet_1.xlsx-Supplementary_Table_3-Unnamed_1
Caption: as a percentage of total leukemia cells, using 16 flow cytometry sorted samples ( **Supplementary Table 1**)  Click here for additional data file

Genes (1678): A2M, AATF, ABCA2, ABCA7, ABCB6, ABCB7, ABCD1, ABCD4, ABCE1, ABHD5, ABHD6, ABT1, ABTB1, ACAD9, ACADSB, ACD, ACER2, ACIN1, ACLY, ACP6, ACSF2, ACTG1, ACTN4, ACTR8, ADAM11, ADAT3, ADGRA2, ADGRG2, ADH5, ADPRH, ADPRM, AGBL4, AGER, AGPS, AHDC1, AIG1, AK9, AKT1, ALDOA, ALG10, ALG14, ALG6, ALKBH6, ALKBH7, ALYREF, AMDHD2, AMPD3, AMT, AMZ1, ANKAR, ANKDD1A, ANKRD11, ANKRD12, ANKRD13D, ANKRD34A, ANKRD52, ANKRD6, ANP32B, ANTKMT, ANXA1, AP1G2, AP1S3, AP2M1, AP3D1, AP5Z1, APBA3, APIP, APOO, APOOL, ARAP1, ARC, ARF4, ARHGAP18, ARHGAP44, ARHGAP45, ARHGDIA, ARHGEF1, ARHGEF2, ARID1B, ARL5B, ARL5C, ARL6IP4, ARMCX5-GPRASP2, ARMCX6, ARPC3, ARRDC5, ASAP3, ASB8, ASCC2, ASPM, ATAD2B, ATG101, ATG2A, ATMIN, ATP11B, ATP23, ATP2A1, ATP5MK, ATP5PD, ATP6V0B, ATP6V0D1, ATP6V1C2, ATP6V1E2, ATP8B3, ATRX, ATXN7L3B, AUNIP, AURKAIP1, AVIL, AXIN1, B3GALT9, B3GNT4, B3GNT5, BACC1, BAG1, BANP, BAP1, BAZ1B, BBS10, BBS9, BCAT2, BCL2L2, BCL9L, BCR, BDP1, BECN1, BET1, BICDL1, BICRAL, BID, BIK, BIRC3, BLCAP, BLOC1S1, BMP3, BOD1L1, BOLA2-SMG1P6, BOP1, BPHL, BPNT2, BRAT1, BRCA2, BRD10, BRD4, BRF1, BRIP1, BRK1, BRMS1, BRPF1, BSN, BST1, BST2, BTBD10, BTK, BTN3A2, C10orf143, C11orf96, C14orf119, C16orf86, C17orf100, C18orf32, C18orf54, C19orf38, C19orf84, C1QL3, C1orf54, C20orf144, C3orf52, C4orf33, C6orf163, C7orf25, C9orf78, CACFD1, CACNA1C, CALCB, CALCOCO1, CALCOCO2, CAMSAP1, CAPN1, CAPN7, CAPS, CAPZA1, CARD19, CARD9, CARF, CARMIL3, CARNMT1, CASP6, CASR, CASZ1, CATSPERH, CAVIN4, CBX4, CBX7, CBX8, CC2D2A, CCAR2, CCDC121, CCDC122, CCDC137, CCDC24, CCDC34, CCDC69, CCDC85B, CCDC88C, CCL3, CCNI, CCR6, CCT7, CD160, CD27, CD302, CD40, CD53, CD81, CDC37, CDC42, CDC42SE1, CDIN1, CDK11B, CDK17, CDK2AP2, CDK5, CDK9, CDKN1B, CDS2, CDT1, CDV3, CELF6, CENPB, CENPM, CENPQ, CEP19, CEP250, CEP295NL, CEP41, CETN3, CFAP36, CFAP68, CFAP70, CFL1, CHAC1, CHAF1A, CHD2, CHD4, CHEK2, CHI3L2, CHIC1, CHLSN, CHMP2A, CHMP4B, CHMP5, CHRNA7, CHRNB1, CHRNB4, CHST10, CHST7, CIAPIN1, CIB2, CLCC1, CLCN5, CLDN5, CLEC16A, CLIC4, CLIP1, CLIP2, CLK3, CLTA, CLVS1, CMC2, CNEP1R1, CNIH4, CNNM2, CNOT3, CNPY2, CNPY3, COG2, COG4, COG8, COL10A1, COL24A1, COMT, COMTD1, COPS6, COQ3, CORO1A, COX4I1, COX7C, CPED1, CPTP, CREBZF, CRIPT, CRK, CROT, CSGALNACT1, CSNK1D, CSNK1G2, CSPP1, CST3, CTBP1, CTCF, CTDSP1, CTNNBL1, CTPS2, CTSO, CTSW, CUEDC2, CUX1, CWC25, CWC27, CX3CR1, CYB561D1, CYB5R5, CYFIP2, CYP2U1, CYP46A1, CYSLTR1, CYSTM1, CYTH2, DAZAP1, DBT, DCAF16, DCBLD2, DCTN1, DDTL, DDX10, DDX27, DDX31, DDX39A, DDX41, DDX49, DDX54, DDX55, DEF6, DENND10, DENND1A, DEPDC1, DEPP1, DERPC, DEXI, DGKZ, DHRS13, DHRS7, DHTKD1, DHX38, DHX58, DIDO1, DIPK1A, DISP3, DLC1, DNAAF11, DNAAF2, DNAH14, DNAJA2, DNAJC19, DNAJC3, DNAJC8, DNM2, DNM3, DNMT3A, DOC2A, DOCK3, DOK1, DOP1A, DORIP1, DOT1L, DPP4, DRC4, DRG2, DRP2, DSCAML1, DSCC1, DTNB, DTWD1, DTWD2, DUOX1, DUS3L, DUS4L-BCAP29, DUSP10, DUSP19, DUSP4, DYNC2I1, DYNLL2, DYNLRB1, DYNLT1, DYNLT2, E2F1, E2F6, E4F1, EAF1, EAPP, ECI1, ECM2, EDF1, EDRF1, EED, EEF1AKMT2, EEF1AKMT3, EEF1D, EEF2, EFHD2, EFL1, EHBP1L1, EHMT2, EIF2AK4, EIF3A, EIF3B, EIF3CL, EIF3G, EIF4A3, EIF4B, EIF4G1, EIF4G2, EIF5A, EIF5B, ELAPOR2, ELL, ELOB, ELOC, ELOVL2, EMID1, ENDOD1, ENOPH1, EOLA1, EPDR1, EPOR, EPS15L1, EPS8, ERC1, ERCC1, ERCC5, ERF, ERI1, ERICH1, ERLIN2, ERP29, ERV3-1, ERVFRD-1, ESYT3, ETV7, EVA1B, EVL, EWSR1, EXOG, EXOSC1, EZR, F2RL2, F8, FABP5, FAM114A1, FAM120AOS, FAM180B, FAM184A, FAM185A, FAM193B, FAM50A, FAS, FASN, FASTKD1, FASTKD2, FBRSL1, FBXL14, FBXL15, FBXL17, FBXL4, FBXO28, FBXO30, FBXO36, FBXO6, FDXR, FEM1A, FEM1B, FERMT2, FERMT3, FGD6, FICD, FIP1L1, FITM2, FKBP2, FKBP7, FKBP8, FKBPL, FLG, FLOT2, FLRT1, FLT3LG, FMO5, FN1, FNTA, FOXD2, FOXO3, FOXO3B, FOXO4, FPGS, FRMD4A, FRMD5, FRY, FSIP1, FSIP2, FSTL3, FTH1, FTSJ3, FUCA2, FUOM, FZD3, FZR1, G3BP2, G6PD, GAK, GALC, GALNT11, GANC, GAS2, GAS7, GATA2, GATB, GCC1, GCDH, GDAP1, GDPD3, GEMIN2, GET1-SH3BGR, GET3, GFOD2, GGPS1, GGT5, GIGYF2, GIT2, GMFG, GNA13, GNAI2, GNAS, GNB1, GNL1, GNL3L, GNPNAT1, GNRHR, GOLGA4, GOLGA7, GOLGA8B, GON4L, GORAB, GORASP1, GOSR1, GPAT4, GPATCH4, GPD1L, GPLD1, GPR153, GPR19, GPR34, GPR82, GPRASP3, GPS2, GPSM1, GPX1, GRAMD4, GRHL1, GRHPR, GSN, GSTM2, GSTZ1, GTF2E2, GTF2F1, GTF2H4, GTF2H5, GTF2IRD1, GUK1, H1-10, H2AC25, H2AJ, H2BC3, H3-3B, H3-5, H3C14, H3C2, HADHA, HAL, HARS1, HBS1L, HCAR3, HCN3, HDAC5, HDGF, HDGFL2, HDHD3, HDLBP, HERC1, HERC6, HEXIM1, HEXIM2, HHAT, HIC1, HIC2, HIP1R, HIPK2, HIVEP1, HLA-DOB, HLTF, HMBS, HMCES, HMX3, HNRNPA1, HNRNPA1L3, HNRNPAB, HNRNPD, HNRNPM, HNRNPU, HOPX, HPF1, HS6ST1, HSCB, HSDL1, HSPA1L, HTRA2, HYAL3, HYPK, IDH3B, IDNK, IER5, IFFO1, IFFO2, IFI27L2, IFITM3, IFNAR2, IFT122, IFT20, IFT43, IFT70A, IGFLR1, IGSF3, IGSF8, IK, IKBKG, IL17REL, IL18RAP, IL24, ILF3, ILKAP, ILRUN, IMMP2L, IMPDH2, INAFM1, INCENP, INF2, INIP, INSC, INSYN2B, INTS14, INTS5, IPMK, IQCB1, IQCJ, IQCK, IQCN, IQSEC1, IRF2BP1, IRGM, IRS2, ISY1, ITGAL, ITGB1BP2, ITGB4, ITPK1, ITSN2, IVD, JAGN1, JAM2, JARID2, JMJD6, JRKL, JUND, KAT6B, KCNJ14, KCNK10, KCNS3, KCTD1, KCTD21, KDM2A, KDM2B, KDM4C, KDM7A, KDSR, KGD4, KHDRBS1, KHSRP, KIAA0930, KIAA1671, KIF16B, KIF1C, KIF3A, KIF6, KLF13, KLF16, KLHDC7B, KLHL7, KLK1, KMO, KMT2A, KNTC1, KRCC1, KREMEN2, KRI1, KRT10, LACC1, LAGE3, LAMTOR4, LARP7, LASP1, LBHD1, LBR, LCAT, LDAF1, LDB1, LDHB, LEF1, LEPR, LEPROT, LETM1, LGI1, LHFPL6, LIAS, LILRA2, LILRB3, LINGO3, LIPT1, LMAN1L, LMAN2L, LMBRD2, LMNB2, LNP1, LNPK, LNX2, LOXL3, LPCAT4, LRBA, LRFN3, LRFN4, LRP8, LRRC27, LRRC58, LRRC59, LRRC61, LRRFIP1, LRRFIP2, LRTM3, LRTOMT, LSM10, LSP1, LUC7L2, LUZP1, LY6G5B, LY9, LYAR, LYSET, LYSMD2, MAD2L1BP, MAF, MAFG, MAFK, MAGEH1, MAP2K6, MAP3K14, MAP3K19, MAP4K4, MAP7D1, MAPK13, MARCHF1, MARCHF3, MARCHF5, MARCKSL1, MARK2, MATCAP1, MAX, MAZ, MBD1, MBD2, MBD6, MBP, MBTPS2, MC1R, MCC, MCCC1, MCEMP1, MCM2, MDFI, MDP1, MED15, MED18, MED26, MED27, MED29, MED7, MEGF9, MEPCE, METAP2, METTL18, METTL23, METTL2A, METTL9, MEX3C, MFAP1, MFGE8, MFSD8, MGLL, MIA3, MICA, MIDEAS, MIER2, MIIP, MINAR1, MINDY4, MIOS, MISFA, MKKS, MKRN1, MLEC, MMD, MOSMO, MOSPD2, MOSPD3, MPI, MPV17L, MPZL3, MRC2, MREG, MRFAP1, MRM2, MROH6, MRPL12, MRPL15, MRPL17, MRPL23, MRPL35, MRPL39, MRPL47, MRPL58, MRPS34, MRPS6, MSANTD3, MSL1, MSN, MSS51, MST1, MSTO1, MTA2, MTCL2, MTHFD2L, MTRFR, MTURN, MTX2, MUL1, MXD4, MXRA8, MYB, MYH9, MYL6, MYO18A, MYO5A, MYOF, MYOZ3, MYT1L, NAA30, NACA, NAIP, NAP1L1, NAP1L5, NAT1, NATD1, NAXD, NBPF20, NBPF3, NCAPH2, NCEH1, NCOR1, NCOR2, NDC1, NDFIP2, NDRG3, NDUFC1, NDUFC2, NECAB3, NECTIN2, NEDD8-MDP1, NEK5, NEMF, NEMP1, NET1, NFE2L1, NFE2L3, NFKB2, NFKBIA, NFS1, NGLY1, NINJ2, NIPSNAP1, NIPSNAP3B, NLGN2, NLRP12, NLRX1, NNAT, NOMO3, NOP10, NOP14, NOP16, NOP53, NOSTRIN, NPAS2, NPIPA5, NPLOC4, NPTN, NREP, NRL, NSFL1C, NT5M, NTHL1, NTN1, NUBP1, NUCKS1, NUCLEOLIN, NUDC, NUDT12, NUDT14, NUDT15, NUMA1, NXT2, NYNRIN, OAT, OAZ1, OBI1, ODF2, ODR4, OGN, OMD, OPTN, ORAI2, ORC6, OS9, OSCP1, OSGEP, OTUB2, OXLD1, OXTR, PABPC3, PABPN1, PACC1, PACS1, PACS2, PACSIN2, PAF1, PAFAH1B2, PALB2, PANX1, PARD6A, PARD6B, PARG, PBDC1, PBXIP1, PCBP1, PCBP2, PCDH18, PCDHGA10, PCDHGA4, PCDHGB7, PCED1B, PCF11, PCSK4, PCSK6, PCSK7, PDAP1, PDCD7, PDCL, PDP1, PDSS1, PDSS2, PDZD2, PDZD7, PEMT, PER2, PEX12, PFKL, PGBD2, PGBD4, PHC1, PHETA1, PHF11, PHF19, PHLDA1, PHLDB1, PHRF1, PIGP, PIGV, PIK3CB, PIK3IP1, PIK3R1, PIN1, PIP4K2A, PIP4K2B, PIP5K1B, PISD, PITPNC1, PKD2L2, PKN1, PLCD1, PLEC, PLEKHA4, PLEKHF2, PLEKHM2, PLEKHO1, PLK3, PLLP, PLOD3, PMEL, PML, PMPCA, PNN, PNPLA7, POLD2, POLDIP2, POLE3, POLI, POLQ, POLR3B, POLR3E, POLR3G, POLRMT, POMGNT1, POMGNT2, POMK, POP4, POTEG, POTEI, POU5F1, PPAN, PPFIBP2, PPIG, PPIL3, PPIP5K1, PPOX, PPP1R12C, PPP1R16B, PPP1R18, PPP1R2B, PPP1R35, PPP1R9A, PPP1R9B, PPP2R5B, PPP2R5D, PPP4C, PPP6C, PPT1, PRCC, PRELID2, PRELID3A, PRG4, PRIM1, PRKAA1, PRKAB1, PRKACA, PRKAG1, PRKAR1B, PRKCE, PROSER1, PROX2, PRPF40A, PRPF40B, PRPF6, PRR23E, PRR33, PRRC2A, PRRC2C, PRSS51, PSIP1, PSMB6, PSMB7, PSMD11, PSMD3, PSPC1, PSTPIP1, PTGER2, PTGR1, PTGR3, PTK2B, PTMA, PTP4A2, PTPDC1, PTPN23, PTPN6, PTPRR, PUS1, PWP2, PYGO1, QKI, QPCTL, QRICH2, QSOX2, RAB1A, RAB33B, RAB5C, RAB8A, RABEP2, RABIF, RABL2A, RABL6, RAC1, RAC3, RAD23A, RAD51B, RAD9B, RALA, RALBP1, RALGDS, RAMAC, RAMACL, RAN, RANBP3L, RAP1B, RASA4, RASAL2, RASAL3, RASGRP2, RAVER1, RAVER2, RBKS, RBM10, RBM14-RBM4, RBM19, RBM25, RBMX2, RBP5, RBPJ, RCC1, RCC2, RCE1, RCSD1, RDH10, RECK, RECQL5, RELL1, RERE, REST, RETREG3, REXO1, REXO5, RFFL, RFTN1, RFWD3, RFX5, RGL4, RGPD1, RGS12, RGS5, RHBDD1, RHEBL1, RIBC2, RIC8B, RILPL2, RIPK3, RMDN2, RNF115, RNF121, RNF139, RNF168, RNF20, RNF214, RNF215, RNF40, RNF44, RNGTT, RNPEPL1, RORA, RPAIN, RPGRIP1L, RPL10A, RPL13, RPL14, RPL17, RPL18A, RPL19, RPL23, RPL26, RPL27A, RPL35, RPL36AL, RPL38, RPL4, RPL7, RPL7A, RPL8, RPLP2, RPS15, RPS19, RPS25, RPS6, RPS8, RRAGC, RRAS, RREB1, RRP7A, RSAD2, RSF1, RSL1D1, RSPH9, RTF2, RTN4R, RTP4, RUFY3, RUMY1, RUMY3, RUMY4, RUNDC1, RWDD3, RXRB, SACK1D, SAFB, SAFB2, SAG, SAMD10, SAP30, SART1, SART3, SAXO6, SBDS, SCAF1, SCAF11, SCML1, SCN11A, SCO2, SCRN2, SCYL2, SDC2, SDHAF1, SDHAF2, SDHD, SEC13, SEC14L2, SEC22A, SEC23A, SEC24A, SELENOF, SELENOP, SEMA5A, SEPHS2, SEPTIN6, SEPTIN7, SEPTIN9, SERAC1, SERF2, SERPING1, SERPINH1, SET, SETD1A, SETD1B, SETSIP, SF1, SF3B2, SGPP2, SH2B2, SH2D2A, SH3BP4, SIAH2, SIDT2, SIPA1, SIT1, SKIC2, SLAIN1, SLC10A1, SLC15A3, SLC16A10, SLC16A5, SLC1A3, SLC23A1, SLC25A17, SLC25A35, SLC25A42, SLC25A52, SLC26A1, SLC26A9, SLC30A7, SLC35A4, SLC35B4, SLC35G6, SLC38A5, SLC38A7, SLC39A1, SLC67A1, SLC6A8, SLC7A1, SLC7A11, SLC7A3, SLC9A9, SLCO4A1, SLTM, SLX9, SMARCA2, SMARCC2, SMARCD2, SMC1A, SMC1B, SMG7, SMIM10L1, SMIM13, SMIM19, SMIM5, SMN1, SMO, SNAP23, SNAPC1, SNRNP70, SNRPG, SNTB1, SNW1, SNX14, SNX16, SNX19, SNX3, SNX33, SNX8, SOCS6, SOX4, SOX7, SPAST, SPATA2, SPATA20, SPC25, SPDYE6, SPHK1, SPI1, SPIN1, SPINDOC, SPTBN2, SPTBN4, SPTLC3, SQSTM1, SRBD1, SRD5A3, SREK1, SRP19, SRSF11, SRSF4, SRSF9, SS18L2, SSB, SSC5D, SSNA1, SSR2, SSRP1, ST13, ST3GAL6, STARD3, STAT5A, STK10, STK11, STK24, STK38, STK38L, STK39, STPG1, STRADB, STRBP, STRN, STRN4, STUB1, STX8, STXBP1, STXBP4, STXBP5L, SUDS3, SUFU, SUMF2, SUMO1, SURF2, SURF6, SUSD3, SYF2, SYN1, SYNE1, SYNJ1, SYNPO2, SZRD1, TAB2, TADA2B, TAF1, TAF1L, TAF3, TAFA2, TAGLN2, TAOK3, TAPBP, TAS2R20, TAS2R31, TAS2R4, TASP1, TBC1D10B, TBC1D14, TBC1D23, TBC1D3L, TCEA3, TCEAL8, TCF20, TCF25, TCOF1, TCP11L1, TCTN3, TECPR1, TECPR2, TEF, TEFM, TERF2IP, TESC, TESPA1, TET1, TET2, TEX22, TFG, TGIF2, THNSL1, THOC7, THTPA, TICRR, TIGAR, TIMP1, TIRAP, TKT, TLCD3A, TLDC2, TLE1, TLN1, TLNRD1, TLR10, TLR7, TM2D2, TM6SF1, TMBIM1, TMBIM6, TMC4, TMCC3, TMED1, TMEM106A, TMEM107, TMEM11, TMEM121B, TMEM134, TMEM140, TMEM163, TMEM177, TMEM182, TMEM184C, TMEM209, TMEM254, TMEM259, TMEM260, TMEM267, TMEM35B, TMEM38B, TMEM50B, TMEM59, TMEM62, TMEM79, TMEM80, TMEM87A, TMEM87B, TMF1, TMSB10, TMTC3, TNFRSF10D, TNFSF9, TNIP1, TNK2, TNKS2, TNR, TNRC18, TNRC6B, TOGARAM1, TOMM40, TOMM7, TOP3A, TP53I13, TP63, TPK1, TPM4, TPPP, TPT1, TRABD, TRAF4, TRAF5, TRAPPC4, TRIM17, TRIM21, TRIM39, TRIM41, TRIM47, TRIM59, TRIM68, TRIM71, TRIQK, TRIR, TRMO, TRMT10C, TRMT13, TRMT5, TRPV2, TSC2, TSC22D1, TSGA10, TSHR, TSPYL1, TSR2, TSR3, TTC1, TTC14, TTC21B, TTC9C, TTPAL, TUBA3D, TUBD1, TUBGCP6, TUFM, TVP23B, TWF1, TXLNA, TXNRD2, TYK2, TYMP, TYRO3, U2AF1L4, UBB, UBC, UBE2D2, UBE2E1, UBE2N, UBE2Q2, UBL5, UBTF, UBXN1, UBXN4, UBXN6, UCHL5, UCP3, UGT3A1, ULBP3, UMAD1, UNC5CL, UQCC4, URAD, USP20, USP30, USP33, USP35, USP36, USP6, UTP14C, UTP3, UXT, VAMP2, VANGL2, VASP, VAT1, VCPIP1, VEZT, VKORC1, VKORC1L1, VMA22, VMP1, VN1R1, VNN1, VNN2, VPS11, VPS25, VPS37B, VPS52, VWA2, WAS, WASHC5, WDFY4, WDR1, WDR37, WDR4, WDR41, WDR55, WDR83OS, WRAP53, XPO1, YBEY, YIF1A, YKT6, YLPM1, YRDC, YTHDF1, YWHAB, YWHAE, YWHAG, YY1, YY1AP1, YY2, ZBTB12, ZBTB18, ZBTB2, ZBTB24, ZBTB26, ZBTB44, ZBTB49, ZBTB7A, ZC2HC1C, ZC3H15, ZC3H18, ZC3H4, ZDBF2, ZDHHC13, ZDHHC2, ZDHHC23, ZDHHC24, ZFC3H1, ZFP62, ZFP90, ZFTRAF1, ZGPAT, ZKSCAN1, ZMAT2, ZMYM6, ZNF107, ZNF121, ZNF135, ZNF207, ZNF234, ZNF28, ZNF284, ZNF30, ZNF319, ZNF337, ZNF341, ZNF35, ZNF382, ZNF385C, ZNF416, ZNF430, ZNF473, ZNF492, ZNF516, ZNF527, ZNF530, ZNF558, ZNF572, ZNF575, ZNF596, ZNF597, ZNF605, ZNF611, ZNF625, ZNF655, ZNF672, ZNF674, ZNF682, ZNF709, ZNF717, ZNF736, ZNF746, ZNF749, ZNF771, ZNF775, ZNF786, ZNF790, ZNF8, ZNF829, ZNF862, ZNF875, ZNF878, ZNF90, ZNF93, ZNG1E, ZNHIT1, ZNRF1, ZRSR2, ZSCAN20, ZSCAN21, ZSCAN9, ZSWIM1, ZYX
Column: DataSheet_1.xlsx-Supplementary_Table_4-Supplementary_Table_4_Differentially_expressed_transcripts_in_Low_vs_Medium_glucose_uptake_cells_Low_vs_Medium_p_0_05; DataSheet_1.xlsx-Supplementary_Table_4-Unnamed_1
Caption: as a percentage of total leukemia cells, using 16 flow cytometry sorted samples ( **Supplementary Table 1**)  Click here for additional data file

Genes (441): ABCB7, ABCD1, ABHD6, ACER2, ACIN1, ACP6, ADAT3, ADH5, ADPRH, AGER, AKT1, ALDOA, ALG14, ALG6, ALKBH6, AMT, ANKDD1A, ANKRD34A, ANKRD52, ANP32B, ANTKMT, ANXA1, AP3D1, APBA3, ARAP1, ARRDC5, ATG101, ATP23, ATP6V0B, ATP6V1E2, ATP8B3, AUNIP, BAG1, BANP, BBS10, BCAT2, BCR, BDP1, BICRAL, BIRC3, BOLA2-SMG1P6, BPHL, BRMS1, C14orf119, C16orf86, C17orf100, C18orf54, C19orf38, C1orf54, C4orf33, C7orf25, C9orf78, CALCOCO2, CAPN7, CAPS, CARD19, CARNMT1, CASP6, CBX4, CCDC121, CCDC122, CCT7, CD160, CDC37, CDK11B, CDT1, CDV3, CEP19, CEP250, CEP295NL, CETN3, CFL1, CHD4, CHIC1, CHMP4B, CHRNB1, CHRNB4, CIAPIN1, CLEC16A, CNIH4, COX4I1, CROT, CTSO, CYB5R5, CYSLTR1, DBT, DCTN1, DDX27, DERPC, DGKZ, DHX38, DHX58, DIDO1, DIPK1A, DNAH14, DNAJC3, DNM3, DOK1, DTWD1, DUS4L-BCAP29, DYNLT2, ECM2, EED, EEF1AKMT2, EEF1D, EFHD2, EFL1, EIF2AK4, EIF3B, EIF3CL, EIF3G, ELL, ELOVL2, EOLA1, EPOR, EPS8, ERVFRD-1, EVA1B, F2RL2, F8, FABP5, FAM180B, FAM185A, FAM50A, FAS, FASTKD1, FEM1A, FICD, FKBP2, FMO5, FRMD5, FSTL3, FUOM, FZD3, GATA2, GNL3L, GNRHR, GOLGA8B, GPR153, GPR19, GPR82, GPRASP3, GRHPR, GSTM2, GSTZ1, GTF2F1, GTF2H5, H3-5, HDHD3, HEXIM2, HIC1, HIC2, HIP1R, HIVEP1, HMBS, HNRNPAB, HSDL1, HYPK, IFFO1, IFI27L2, IFT70A, IGFLR1, ILKAP, INSYN2B, IQCK, ISY1, JARID2, KCTD21, KDSR, KIF3A, KLHDC7B, KMO, LBHD1, LDHB, LETM1, LMAN1L, LMAN2L, LMNB2, LNP1, LRFN3, LRRC58, LRRFIP1, LRTM3, LYSET, MAD2L1BP, MAP2K6, MAP7D1, MARCHF1, MC1R, MDFI, MDP1, MED18, MED27, METTL23, METTL2A, MFAP1, MFGE8, MINAR1, MINDY4, MKKS, MLEC, MOSMO, MOSPD3, MPV17L, MRFAP1, MRM2, MRPL15, MRPS34, MSL1, MSS51, MST1, MSTO1, MTURN, MUL1, MYH9, MYO18A, MYOF, NAIP, NAT1, NATD1, NAXD, NCEH1, NDFIP2, NDRG3, NDUFC2, NFS1, NLRP12, NOMO3, NOP10, NOP14, NOP53, NPLOC4, NT5M, NUCLEOLIN, NUDC, NUDT12, NUMA1, NXT2, NYNRIN, OBI1, ODR4, OGN, OMD, OPTN, ORAI2, PABPC3, PACC1, PAF1, PARD6A, PCF11, PDSS1, PDZD2, PEX12, PGBD2, PGBD4, PHC1, PHETA1, PHLDB1, PHRF1, PIGV, PIN1, PIP5K1B, PLEKHO1, PLOD3, PML, POLR3E, POMGNT1, POMGNT2, POTEG, POTEI, PPIL3, PPP4C, PRELID3A, PROSER1, PRPF40B, PRPF6, PSMD11, QPCTL, QRICH2, QSOX2, RAB5C, RAB8A, RABIF, RABL2A, RABL6, RAC1, RAD23A, RAD51B, RAMAC, RAP1B, RCC2, RDH10, RECK, REXO5, RFTN1, RGL4, RHBDD1, RHEBL1, RIBC2, RIPK3, RNF121, RNF20, RPL19, RPLP2, RSL1D1, RTN4R, RUMY1, SACK1D, SART1, SCML1, SDHAF2, SDHD, SEC14L2, SEC22A, SEPHS2, SERPING1, SET, SGPP2, SH2D2A, SH3BP4, SIPA1, SLC16A10, SLC16A5, SLC25A35, SLC25A52, SLC26A1, SLC30A7, SLC38A7, SLC67A1, SLC9A9, SLTM, SMC1B, SMIM13, SMIM19, SNRNP70, SNX16, SOCS6, SOX7, SPAST, SPTBN2, SRD5A3, SRP19, SRSF11, SRSF9, SSC5D, SSNA1, ST3GAL6, STK10, STK11, STK39, STPG1, STRN, STUB1, STXBP1, SURF2, SYN1, TADA2B, TAF1, TAS2R31, TAS2R4, TCF20, TEF, TEFM, TERF2IP, THNSL1, THOC7, THTPA, TIMP1, TIRAP, TKT, TLNRD1, TLR7, TM2D2, TMEM121B, TMEM134, TMEM140, TMEM163, TMEM184C, TMEM254, TMEM260, TMEM38B, TMEM50B, TMEM79, TMEM80, TMEM87A, TNFRSF10D, TNIP1, TNR, TNRC18, TOMM40, TPM4, TPPP, TRAPPC4, TRIM21, TRIR, TRMO, TRPV2, TSHR, TUFM, TVP23B, TYMP, TYRO3, UBE2N, UBXN1, UCP3, USP20, USP30, VANGL2, VN1R1, VNN1, VPS11, VPS37B, YIF1A, YLPM1, YWHAG, ZBTB12, ZBTB26, ZBTB49, ZC3H15, ZDBF2, ZDHHC23, ZMAT2, ZMYM6, ZNF135, ZNF28, ZNF337, ZNF341, ZNF35, ZNF382, ZNF492, ZNF516, ZNF558, ZNF572, ZNF597, ZNF611, ZNF674, ZNF771, ZNF786, ZNF829, ZNF878, ZNG1E
Column: DataSheet_1.xlsx-Supplementary_Table_5-Supplementary_Table_5_Higher_stringency_differentially_expressed_transcripts_in_Low_vs_Medium_glucose_uptake_cells_Low_vs_Medium_FDR_p_0_05; DataSheet_1.xlsx-Supplementary_Table_5-Unnamed_1
Caption: as a percentage of total leukemia cells, using 16 flow cytometry sorted samples ( **Supplementary Table 1**)  Click here for additional data file

Paper: PMC9533407
